Paper: PMC10265743
Source: Rummagene, which extracts columns of genes from supplementary tables. Genes are given as human symbols even where the study used another organism, and not in the table's order.

Column: Image4.PDF-0-Unnamed_2
Caption: Click here for additional data file
Genes (6): UBE2L3 PA2G4 LNPEP CDKAL1 IFIH1 IL12B
